Paper: PMC9906382 (part 1 of 3)
Gene lists read by software from the paper's tables and supplementary files (Rummagene). Names were converted to human gene symbols, whatever the organism studied; row order is not kept.

Column: EMMM-15-e16554-s011.xlsx-bcat_targets_DEGs_if_rem_p0_05-external_gene_name; EMMM-15-e16554-s011.xlsx-bcat_targets_DEGs_if_rem_p0_05-hgnc_symbol; EMMM-15-e16554-s011.xlsx-bcat_targets_DEGs_if_rem_p0_05-ensembl_gene_id
Caption: targets upregulated (N = 25) or downregulated (N = 17; P‐value < 0.05, Dataset **EV3**)  Dataset EV3  Click here for additional data file
Genes (40): RPS6, CD55, DFFA, SREK1, CREBZF, TGOLN2, LIN7C, MRPS7, PPP1R12A, DGUOK, TADA3, SMC4, RPS19, RPS28, MATR3, VMP1, AKAP1, TCF7, HINT1, NCAPG, SLC25A4, NUDC, RPL12, NIF3L1, ZNF136, RFC5, FGFR1OP2, SIRT5, GRB2, NANP, ATM, TFRC, SLC25A11, SACK1F, UPF3A, PRDX1, PPCDC, CDC20, ZDHHC5, GPATCH3

Column: EMMM-15-e16554-s001.xlsx-522_genes_ChIP_signature-Symbol
Caption: protein that is increased in response to GSK3β inhibition by 25 mM LiCl (Fig **EV1**)  Dataset EV1  Click here for additional data file
Genes (480): SEC62, GORASP2, TMEM79, LTV1, RPL7A, WDR73, SLC25A4, NANP, LIN7C, TAB3, KLC2, GRK4, PRDX1, NOL9, CDC5L, LYRM7, AMIGO3, LUC7L2, NFE2L3, RBM4, TOM1, CCNT1, STXBP4, KIN, RPL12, CCT5, SCN10A, ASH2L, ZNF346, SMC4, IMP3, AGBL3, LIN28A, RPL37, SSH2, ZNF414, SCAMP5, SMG7, SREK1, SRCAP, GALNT6, UPF3A, KIAA1191, PTRH2, ZNF317, DDX20, IDH3G, MYEF2, CYB5R4, IFT74, TEX2, NKTR, AKAP1, NOA1, DNAJB4, RPS28, RBM15, ATM, CRLF2, FAM135A, DDHD2, SCFD1, SHPRH, SSR1, MRPL57, SLC25A26, DNAJB14, RNPC3, OSBPL1A, SLC38A2, GGCX, DFFA, DHX37, CAND1, PNN, ATP2B2, SLC25A11, ARPC4-TTLL3, ZDHHC5, LRRC28, SRP19, CDK6, RBM14-RBM4, FSIP1, CYSLTR2, GOLGA8B, TBC1D31, BANP, MAP10, EEF1G, MATR3, POLDIP3, ARPC4, POLG2, QRICH1, ZNF850, KRT5, LSM14A, CDC20, TAS2R14, NOCT, COX18, DSE, UBE2D3, TIMM22, IREB2, MEIS3, LAMC3, CHAF1A, HNRNPA1, NKRF, POLE, PFKFB2, HERC1, MYO19, SACK1F, PRKRIP1, NIF3L1, RAPH1, EIF4A3, BCAS3, NSUN3, ZNF559-ZNF177, TTC32, PIH1D1, ESCO1, PDRG1, HSPA4, COASY, SRRT, CDK12, XPC, TTC23, CADM3, TMEM245, PARPBP, RFC5, C6orf120, PCMTD1, ZNF48, FZD6, DBR1, SIL1, INO80, AURKAIP1, ASPDH, ZNF582, GGA3, COX7B, SMC1B, RBPJ, NAA38, RPL27A, STKLD1, UBP1, ZFP64, VMP1, THAP1, BZW1, SLC39A7, YY1, NUDT17, RIBC1, SPDL1, RXRB, EIF3G, AP2S1, TGOLN2, TBC1D10C, NECAB3, KRABD2, FOS, C20orf144, UBR3, ABCC10, NCOA4, RPS15, WDR77, ZNF136, DZIP3, ANKFY1, AGA, DDX46, POLR1C, SNX12, ECHS1, NUP37, TBC1D5, HINT1, YIPF3, NOP14, EFHC1, C1orf74, CACYBP, LHX2, ATF4, TADA3, SFXN3, CD2AP, GMPPB, NPAS4, CCDC77, SNX5, RC3H2, NPTN, PSMD5, WDR27, TAOK1, COPB2, FUBP1, AHCTF1, CUL3, GSTO2, STK38L, EIF4A2, PPCDC, CENPT, NCAPG2, SUPT5H, FBXL5, DRC4, HNRNPH3, COQ9, NEU4, NRBF2, CAMTA1, YOD1, PUF60, ZNF219, AKAP11, SPAG16, WDR6, RNF167, IDO1, PIGN, SUGP1, ZNF345, ZBTB2, TIPIN, SAXO1, TMEM209, FARP1, DNAJC27, PSMG1, CEP350, STYXL1, PPM1G, XKR7, SMDT1, SAP18, TMEM18, EDRF1, P4HTM, WRAP53, DCTN2, LRSAM1, SRSF10, HUWE1, HBB, XKR6, NAA35, SYCE2, MCM3AP, USP54, KMT2A, UIMC1, CYB5D1, INTS9, NDUFA7, RIBC2, C14orf39, CCNJ, ABHD18, ARF3, HDAC6, TTI2, CUL5, ATAD3A, GRB2, POLR2E, MFSD8, RPL17-C18orf32, OVOL2, HTR5A, DDX3X, LARP1B, NCAPG, JOSD2, MRPS7, ATN1, NDUFA11, C11orf65, HELQ, NUDC, MAP2K2, FKBPL, FAM76A, CCNC, RFC3, COX11, ERCC6L2, TSPOAP1, RRAGA, RBM39, TCF7, HSPD1, HAUS3, POLR2B, ZFP91, CDH8, ATF2, SFPQ, GPATCH3, CREBZF, CHST7, PEX14, RPS19, FRMD4A, PPP1R12A, TTYH1, SNAP25, OFD1, C6orf89, TTLL9, RPL17, ZZZ3, RAB33B, CNPY2, SEC22C, DACH1, BARX1, IFITM5, ZNF790, VDAC3, RPS11, POP7, SMARCA5, UHRF2, MAPK14, GLP1R, ZNF76, HSPE1, MED1, PARP2, COL6A1, HSBP1, PIK3R2, TSPYL1, LSM3, VRK3, SMIM17, PRSS12, SMC1A, LAMP1, HNRNPK, PTPN1, THAP2, MED22, HLA-DOA, CFAP70, MRPS18C, ADAT1, PIGW, PBLD, KPNA2, C5orf24, NOL11, CELF4, SH3BGRL3, RPS9, TMCO1, MTFR1L, UBE2Q1, SUPT4H1, COX20, MYB, PAN2, NAP1L1, PPP1CA, ATF7, MAD1L1, PURA, PPP4R3B, P2RY11, METTL16, GMPPA, ZFC3H1, SERINC5, ANKRD13C, DNTTIP2, ETF1, ABI1, EMD, MICU2, MAGOHB, SENP7, HSPH1, ARHGEF10, NRTN, MAK16, GLCE, PMF1-BGLAP, GRWD1, MBTPS1, TRAPPC2, MRPS14, TMEM107, ZBED11, SLC41A3, ERGIC2, PRR4, ANAPC4, TRA2B, MDH1B, RPS6, DCAF6, SMARCAL1, RCC1, RPL10A, PTPN4, FGFR1OP2, MAU2, FAM24A, ZNF566, PPAN-P2RY11, CCT8, CD55, SUV39H1, CIAPIN1, ZNF43, SKP1, SIRT5, MGME1, PRH1, STRIP1, ZNF559, MDH2, PPP1R10, RNF123, GPD1L, IFT46, DGUOK, TFRC, RPL26, TRIM37, RPS3A, PMF1, NFYC, IFT80, SAR1A, SMIM10L1, BCLAF1, PDS5A, ZMYM3, TOPORS, SUPT16H, MMS22L, SLC15A4, CELSR3, SSR4, CD47, SMG5, DRG1, FASTKD2, PAXBP1, NAT10, DCAF16, EIF5, SKA3, BTBD10, MSH4, TUBGCP5, SPRTN, ASXL1, DLGAP4, SF1, DENR, MPC2, SLC23A1, CNP

Column: EMMM-15-e16554-s001.xlsx-522_genes_ChIP_signature-Ensembl_gene_ID
Caption: protein that is increased in response to GSK3β inhibition by 25 mM LiCl (Fig **EV1**)  Dataset EV1  Click here for additional data file
Genes (479): LRSAM1, CYB5D1, DCAF6, EIF4A3, PIK3R2, MAGOHB, GGA3, BARX1, RPL37, WDR6, C11orf65, RPS11, NIF3L1, THAP2, PCMTD1, CHST7, SLC41A3, PPAN-P2RY11, HDAC6, PRR4, POLR2E, NCAPG2, BANP, HTR5A, HSPD1, GRB2, TEX2, RPL17, SAR1A, UBP1, RC3H2, LYRM7, FKBPL, RXRB, FRMD4A, AMIGO3, MAP10, NUDT17, CCNT1, CEP350, IMP3, TOPORS, ZNF219, TMEM107, SUPT4H1, RAPH1, SMG5, IDH3G, PRH1, DENR, HNRNPK, UBE2Q1, ASPDH, ZZZ3, AHCTF1, LAMP1, SEC22C, RBM39, MRPL57, C6orf89, SRP19, FGFR1OP2, IFT80, CIAPIN1, ZBED11, C5orf24, DLGAP4, SMARCAL1, GMPPA, PPCDC, TBC1D10C, DDX3X, IFITM5, KRABD2, TRAPPC2, MED22, CNP, DRC4, BCAS3, XKR6, WDR27, MAPK14, PFKFB2, SCN10A, NANP, PTPN1, NUDC, SLC15A4, RBM14-RBM4, TMEM209, PIH1D1, FOS, CHAF1A, SUGP1, PPP1CA, TTYH1, COQ9, SNX5, ATF2, ATM, TUBGCP5, CADM3, ZNF414, CCNC, XPC, SMIM17, ZNF790, SCAMP5, RPL10A, CRLF2, TGOLN2, ATF7, CDH8, C6orf120, CD47, AGBL3, DNAJB4, TBC1D31, MDH1B, SLC38A2, COX7B, GPD1L, UHRF2, ZNF136, RPS9, RNF167, TADA3, SPDL1, LAMC3, SLC23A1, FZD6, DACH1, TTI2, UIMC1, RNF123, PPP1R10, METTL16, LUC7L2, MYEF2, DDX20, FARP1, ZNF566, NFE2L3, CDK12, NAP1L1, HSPE1, ATN1, ZNF559, UBE2D3, AURKAIP1, NPTN, ZBTB2, SMIM10L1, CFAP70, TMEM79, NDUFA7, TRIM37, MEIS3, ZNF582, HUWE1, SCFD1, MBTPS1, FAM135A, PTRH2, ZNF345, CCDC77, C1orf74, HERC1, ARF3, CD2AP, ZNF76, SHPRH, WRAP53, ARPC4, DNAJB14, LRRC28, FAM24A, ATAD3A, YOD1, AKAP11, LTV1, TIMM22, CELF4, ERCC6L2, ATP2B2, NUP37, AGA, ASXL1, PRDX1, MGME1, PEX14, TMEM245, DNAJC27, NAT10, SKP1, TMEM18, MYO19, COL6A1, SACK1F, EIF4A2, TSPYL1, PSMG1, ATF4, CENPT, GRWD1, SMDT1, MRPS14, QRICH1, NCOA4, ZFC3H1, NOL11, NRBF2, FSIP1, NKTR, FUBP1, DZIP3, ARHGEF10, LSM3, ZNF317, ESCO1, SIL1, PPP4R3B, COX18, OFD1, SLC25A11, SIRT5, MAK16, DCTN2, ZNF43, KIAA1191, RIBC2, HSPA4, CCNJ, HINT1, CAMTA1, CDC5L, EIF3G, TBC1D5, CUL3, PPM1G, DHX37, RPS6, PTPN4, KPNA2, MCM3AP, ECHS1, PIGW, MFSD8, INO80, NRTN, ERGIC2, ABI1, COX20, SPRTN, SUPT16H, OSBPL1A, SSH2, POLDIP3, GALNT6, ABHD18, AKAP1, FASTKD2, STXBP4, TRA2B, NEU4, CELSR3, POP7, SKA3, VDAC3, SPAG16, P2RY11, SAP18, P4HTM, SRCAP, NOCT, ASH2L, MAD1L1, HNRNPH3, KMT2A, SENP7, RFC3, CACYBP, RPL12, ZMYM3, SUPT5H, DFFA, MDH2, DSE, POLR2B, PDS5A, YY1, SLC39A7, RNPC3, GLCE, SSR4, ZNF346, TOM1, NOA1, KLC2, RBM4, MED1, CREBZF, PURA, FAM76A, CYB5R4, STK38L, AP2S1, PUF60, HELQ, DDX46, RCC1, SRSF10, STRIP1, RPS28, CNPY2, POLE, HBB, RPL17-C18orf32, THAP1, SLC25A4, NAA38, WDR77, C14orf39, CDK6, TAOK1, SSR1, NOL9, TTC32, EEF1G, JOSD2, EFHC1, PMF1-BGLAP, ZDHHC5, NECAB3, PPP1R12A, SMARCA5, IFT46, NFYC, SH3BGRL3, EIF5, PMF1, SMC4, CUL5, TIPIN, ZFP91, DNTTIP2, KRT5, HSBP1, WDR73, RIBC1, BCLAF1, INTS9, HLA-DOA, SEC62, SNAP25, RPL7A, CD55, RBM15, STYXL1, NDUFA11, GGCX, IREB2, SUV39H1, SRRT, LIN7C, NSUN3, OVOL2, MAP2K2, PRSS12, ANKRD13C, MRPS7, DBR1, DRG1, TTC23, COPB2, STKLD1, C20orf144, VRK3, RPL27A, MTFR1L, ZFP64, CCT8, ZNF850, LHX2, MAU2, DCAF16, ARPC4-TTLL3, SMG7, GRK4, GMPPB, MYB, PDRG1, YIPF3, HNRNPA1, DGUOK, EDRF1, SFXN3, PAXBP1, ZNF48, TFRC, COX11, UBR3, TMCO1, GOLGA8B, ANKFY1, BTBD10, DDHD2, IDO1, MMS22L, LARP1B, PARPBP, SLC25A26, RAB33B, PARP2, RPS15, SMC1B, ADAT1, GPATCH3, HAUS3, SNX12, COASY, PRKRIP1, LIN28A, TTLL9, PSMD5, ANAPC4, NPAS4, TCF7, NCAPG, CYSLTR2, SYCE2, VMP1, MSH4, PNN, RFC5, IFT74, ABCC10, SFPQ, SF1, MICU2, MPC2, USP54, RPS19, ETF1, XKR7, NOP14, RPL26, GSTO2, PBLD, CCT5, POLG2, TAB3, RPS3A, KIN, SREK1, RRAGA, UPF3A, SERINC5, FBXL5, PAN2, ZNF559-ZNF177, RBPJ, SMC1A, HSPH1, EMD, CAND1, POLR1C, TSPOAP1, CDC20, SAXO1, BZW1, PIGN, MRPS18C, GLP1R, MATR3, LSM14A, GORASP2, NAA35, NKRF

Column: EMMM-15-e16554-s001.xlsx-RD_bcat_basal_RPMI-Symbol
Caption: protein that is increased in response to GSK3β inhibition by 25 mM LiCl (Fig **EV1**)  Dataset EV1  Click here for additional data file
Genes (582): UBE2Q1, IFRD1, SMG5, TRAPPC2, HSPA4, BTBD10, SEC22C, METAP2, RUNX1, MDH1B, SNX12, C20orf144, KMT2A, ERGIC2, ZDHHC5, OSBPL10, SRSF10, ZNF48, SMC1B, SNAP25, VDAC3, ZNF582, ZNF559, SIRT5, THAP2, RAPH1, LTV1, RNPC3, SLC41A3, RFC3, PRSS12, PIPOX, RNF167, ECHS1, CD46, DFFA, RBPJ, SIL1, ERCC6L2, RHOU, SUV39H1, SLC25A4, UBP1, PEX14, GCLC, IREB2, BANP, FAM76A, CIP2A, ZBTB2, NFYC, RNF123, DHFR2, MAP3K7, NAA35, MAK16, COX20, ZNF136, RPS19, COX11, ABHD18, RELCH, MTFR1L, ABI1, SCN10A, SMDT1, C6orf120, AMIGO3, IDO1, XKR7, LAMP1, PPP4R3B, CDC5L, SAXO1, DRC4, TTI2, PIGW, ATF2, ZBED11, PAXBP1, OSBPL1A, IFT74, MRPS7, RPL37, MYEF2, TTC32, POLR2E, PAN2, CAND1, DACH1, B2M, RCC1, P2RY11, PSMD5, LAMC3, MICU2, FAT3, RAB2A, NOA1, EIF3G, ARPC4-TTLL3, GRWD1, CUL5, SCAMP5, PURA, SMC4, PEX39, NFE2L3, HOOK2, VRK3, DDHD2, ZNF566, SAP18, CYRIB, UIMC1, RPS12, KRABD2, GPD1L, ZNF346, HNRNPK, PARPBP, SSR1, MICOS10, ANKFY1, OXCT1, VMP1, ANKRD49, TRIO, HNRNPU, ATP5F1C, SNX5, TAB3, HLA-DOA, HAUS3, ATP6V0B, ABHD17B, NCAPG2, HNRNPDL, SMC1A, AKAP1, RBFOX1, ATM, YOD1, CCT8, HNRNPA1, TAS2R14, IER2, SREK1, TSPOAP1, SLC25A26, RPS9, FASTKD2, GREB1, DDX46, CEP350, EDRF1, RPL17-C18orf32, RBM4, TMEM209, GLCE, ZFP64, RPL22L1, MED22, LYRM7, NSUN3, DDX3X, SMIM17, OVOL2, RIBC1, COPB2, FBXL5, FGFR1OP2, CACNB2, BZW1, WDR27, LRSAM1, JOSD2, MEPCE, WDR73, CYB5D1, SSH2, CDC20, PSMG1, ZNF43, SHISAL1, XPC, DLGAP4, IFT46, RFC5, ARHGEF10, FUBP1, STAT3, AGA, DBR1, PKIG, COX7B, EIF5, DNAJB4, DNAJC27, COASY, MBTPS1, SLC39A7, MDH2, ATF4, CCDC190, HUWE1, FRMD4B, LUC7L2, MAP2K2, ZNF414, FMC1-LUC7L2, PCDH11X, RPL17, PRPF40B, ATPSCKMT, NOL11, PUF60, MRTFB, NECAB3, MTRF1L, IDH3G, EPHB2, CENPT, RBM15, NUDC, WDR5B, MMS22L, FARP1, PTPN1, CLSTN2, DGUOK, AP2S1, H3C10, ZNF775, PTPN4, CACYBP, HNRNPH3, DLEC1, CCNC, RBM39, MAPK14, DCLK3, PHACTR3, TTLL9, SNTG2, RPS6, MICOS10-NBL1, RPS28, SLC23A1, RPL12, TBX22, NCAPG, ZNF559-ZNF177, DRG1, CCNT1, CNPY2, PNN, SPRTN, ATF7, PRR4, HBB, ARPC4, EFHC1, GPATCH3, CD2AP, EHD1, ZNF76, RPS11, ZMYM3, GLP1R, PTRH2, PIH1D1, CDK6, LSM3, NEU4, KIAA1191, ABCC10, AURKAIP1, PDRG1, BCAS3, FAM135A, RFX1, RIBC2, POLG2, C14orf39, ATN1, SUGP1, OFD1, SF1, ZNF850, FKBPL, POLDIP3, ADAT1, ANKRD13C, NFE2L2, COX18, DCAF6, USP54, PFKFB2, TFRC, DCTN2, CUL3, SFXN3, POLR2B, PRH1, DARS1, H3-3B, CNTNAP2, CAMK2D, PARP2, ESCO1, ZFP91, LIN37, TOPORS, NOL9, CELSR3, SLC37A2, EMD, METTL16, XYLT1, TGOLN2, STYXL1, RPS3A, DNAJA3, C1orf74, ASH2L, RPL26, TUBGCP5, RBM26, AGBL3, XKR6, DNAH9, PPP1CA, MEIS3, SRRT, C6orf89, MYT1L, FRMD4A, ZNF544, MAGOHB, JUNB, PIGN, C5orf24, CRLF2, ATAD3A, HBQ1, SUPT16H, NANOS1, NPTN, SENP7, HELQ, TADA3, SORCS3, WDR77, KLC2, FZD6, RPS2, GOLGA8B, UBR3, GGA3, XPO7, MCM3AP, TMCO1, ELFN2, ISG15, SKA3, PMF1-BGLAP, TRIM37, CDH8, DPP9, NAV2, INTS13, PLXNA4, ZNF790, AKAP11, KRT14, ZSCAN21, C11orf65, MSH4, GORASP2, SMG7, TBC1D10C, KRT5, NDUFA11, CADM3, NUDT17, CCNJ, ASPDH, GOLM2, LHX2, RRAGA, SNAP47, CNP, SCFD1, DCAF16, STXBP4, UNC5D, RXRB, SEC62, COQ9, TCF7, SMARCAL1, NAA38, CCT5, ZZZ3, PPAN-P2RY11, ACADVL, TRA2B, DENR, HNRNPA3, NAT10, HSBP1, NUP37, HMOX2, QRICH1, SKP1, UPF3A, NCOA4, SPAG16, NDUFA7, LARP1B, NKTR, CAND2, CYSLTR2, LIN28A, YY1, LSM14A, GRK4, EGR1, RPL27A, CORO7, NKAIN3, PIK3R2, ENOX2, ZFC3H1, SMIM10L1, SHPRH, ASXL1, ARF3, DUSP1, LIN7C, TTYH1, SSR4, GRB2, SPDL1, PRKRIP1, NKRF, LRRC4C, IFT80, PBLD, ZNF782, NRTN, SLC30A4-AS1, PRDX1, MYRFL, ELMO1, PPP1R10, CFAP70, TTC23, CDC25B, MYB, JMJD4, RPL7A, SMARCA5, IFITM5, POLE, EIF4A3, TBC1D31, RPS15, MED1, TSPYL1, HINT1, HSPH1, RPL10A, DHX37, ROMO1, PDS5A, STKLD1, ZNF219, CD164, ZNF829, DSE, DNTTIP2, TMEM18, CAMTA1, SERINC5, UBE2D3, NOP14, PCMTD1, BARX1, PMF1, INTS9, HDAC6, SACK1F, COL6A1, DDX50, TIPIN, SFN, KIN, LRFN3, MPC2, EIF4A2, MAU2, TOM1, MAD1L1, SLC25A11, ATP2B2, HSPD1, SRP19, NRBF2, SYCE2, ZNF317, TMEM245, PPL, ZNF345, PPM1G, TMEM79, GMPPB, MRE11, MYO19, NAP1L1, UHRF2, MATR3, FAM24A, MGME1, DNAJB14, PPP1R12A, RC3H2, LRRC28, POP7, NPAS4, HSPE1, DZIP3, RBM14-RBM4, RUFY2, CHAF1A, GMPPA, MFSD8, SUPT5H, MAP10, SLC15A4, GPBP1, SLC38A2, WDR6, GGCX, NANP, CIAPIN1, NTM, RPSA, FOS, STRIP1, STK38L, CENPB, IMP3, TARDBP, RAB33B, SFPQ, SH3BGRL3, PPCDC, P4HTM, KRT6A, GDI2, CHST7, CDK12, ETF1, RFLNA, KPNA2, TEX2, CD47, NMRAL1, SRCAP, TAOK1, ATP5PB, CCDC77, HERC1, AHCTF1, SUPT4H1, MRPS18C, MRPL57, CFAP46, PSMF1, TIMM22

Column: EMMM-15-e16554-s001.xlsx-RD_bcat_basal_JURKAT-Symbol
Caption: protein that is increased in response to GSK3β inhibition by 25 mM LiCl (Fig **EV1**)  Dataset EV1  Click here for additional data file
Genes (1313): P4HA1, RBM17, RPS13, KRTAP16-1, NEU1, SEC61A2, THAP2, MAP3K7, FYN, AMIGO3, ZNF346, ADAMTS17, RALY, MAPKAPK5, FAS, TMEM8B, EXOC4, CRNKL1, ATN1, ZNF414, GPBP1, XPC, SLC25A4, SSH2, ANKRD49, MICOS10, ADI1, S100Z, CPLX2, PAICS, COX11, COQ10A, UBE2O, ANKFY1, PLEKHG2, NUP42, DRC4, LDLRAD4, DEGS2, PA2G4, SLC25A32, MITF, CCHCR1, GGA3, BTBD10, TBC1D23, SLC2A11, PYGL, GMPPA, SANBR, RNF103-CHMP3, RIBC1, MPC2, SLC6A17, ARID1A, MSI2, PUF60, DNTTIP2, SAR1B, RPL23A, GSE1, LCORL, ALDH18A1, TRHDE, ERGIC2, ADNP2, PRR4, VPS26C, CREG1, YOD1, RNF167, PDX1, ADAT1, GFOD1, ARMH4, VIPAS39, YPEL1, LEPROT, NKTR, PHKB, CCT5, MSRA, BRCA1, JOSD1, CADM3, C19orf81, DGKG, COPB2, SERPINI1, SCNM1, ZNF337, KIAA1549, FRMD4A, DARS1, CARNMT1, ATRN, DST, ITFG1, CEP350, RPA3, CLEC11A, ASH2L, FLI1, TMEM80, ERCC6L2, PKIG, PMF1, GMPS, ZKSCAN5, ECHS1, TM2D3, CTDSPL2, PRR7, FMC1-LUC7L2, RANBP3, ATF2, UBR3, MYORG, SMARCA4, CLYBL, PHLDA1, MZT1, ZNF575, C1orf159, AP2S1, NOA1, CENPT, PLEKHM3, ZBTB33, CERS5, WDR77, RTN4, NCAPG, HNRNPH3, BCL11A, MDH1, PGLS, SH3TC1, SPHK2, FANCC, MED21, OGDH, PRKCA, RNPC3, C2orf15, GRWD1, ZFYVE16, TMEM44, SYNE3, ANAPC4, CYP2U1, OMA1, SUDS3, NDUFA12, USP4, TMEM245, GOLM2, OARD1, WRNIP1, TSC22D1, MPP4, SLA2, THAP9, ADGRB3, ASXL1, LMNB1, SAFB2, PRKCI, SIL1, ACIN1, CUL5, SERBP1, SSR1, CSF3, FYTTD1, ZMAT5, VOPP1, SMARCAL1, NUDT15, HSPA2, CD164, HSBP1, MICU2, CDK12, KCNH8, IMP3, C14orf119, EDEM3, THOP1, CUL3, GINS4, PAIP2, UIMC1, SNRPA, LDB1, RBM26, BKGD, TIPIN, DYNLL1, SSR4, ABHD8, ARPC4-TTLL3, NOTCH4, ATP5MC2, GALNT2, DHX38, ZNF438, FASTKD2, CHAF1A, NIF3L1, ZNF276, ZNRF2, FCSK, ADSS2, PPP1R15A, RAB14, DPY19L1, FTO, DCPH1, RBBP5, FUS, DDX41, ZDHHC4, MDN1, SSBP4, PPME1, EIF5, ERG28, HINT2, CXXC5, ABI1, TAB2, TMEM183A, PITX3, DHFR2, SEC61A1, KCNK9, C5orf24, SRSF10, TRAF3IP3, RAB8A, EEF1G, ANKMY1, C5orf15, ZNF790, HDAC4, STX6, PNPT1, CCNJ, SPDL1, TRAF4, INPP5F, ZSWIM1, LRSAM1, MATR3, STXBP4, NAT10, EXOSC3, CNGA4, CWC25, POLR1C, GOPC, TRIM8, CCT6A, WASF1, PPP4R3B, TRAM1, UXS1, FAM133B, AHI1, SNAP25, UMAD1, COX15, CNNM2, COXFA4L2, PRKACA, ELMO1, CYCS, GIT1, HABP4, SRSF5, BBS12, THAP1, ZFC3H1, OPA1, C9orf85, SOX6, FAM78A, CD320, SCFD1, SDCCAG8, ZNF76, NOL9, RCBTB2, GALNT7, CPNE4, OS9, ATOX1, STRADA, TIMM22, IKZF1, AHCTF1, MYO19, CDC5L, SEL1L, UBE2D3, KAT6B, MAPK14, SHPRH, UBXN4, SLC75A1, FCHSD2, CHERP, DDX42, TAF1D, TM4SF4, SNX3, C2CD3, ATM, ATP6V0A4, RPS19, WDR59, FUNDC1, MRPS9, ATP6V1D, DIDO1, TTC23, CAB39L, DCAF11, CEP70, MTRF1L, ORAI2, CDK2, COL9A2, SUPT16H, ZBTB35, ORMDL2, HSPH1, ILRUN, FDX1, PDRG1, TCF25, COASY, FAM76A, SDHAF4, ABHD12B, TMEM18, ABHD18, DENR, BCLAF1, RBM39, ZNF420, FRMPD1, N4BP3, VIRMA, RGCC, TAF1B, MMS22L, TOP1, DYRK1A, MELTF, RPS3A, INTS13, CAPZB, ARLN, TSPYL4, BUB1B, ACBD7, CHIC2, NUDCD2, AOX1, HMGN3, MIPEP, HBS1L, MCCC1, MAP3K3, RABL3, CEP162, NPHP1, GNA13, ARHGEF3, SNX5, HDAC6, PIGN, TSPOAP1, ZNF566, PYGB, FAM227B, CELF4, AP4E1, TMEM127, PSMA4, SLC44A1, RAB6A, C4orf46, ADORA2A, BAG5, CAMKK2, ZMYM3, CACUL1, MIS18BP1, SACM1L, MED12L, TGM4, RNF215, FARS2, INTS12, SAP18, SLC30A5, FAM167B, TANGO2, POLR2B, SLC23A1, ZBTB2, CYB561D1, LSM3, GSTZ1, ZC3H10, CLDN14, SYT7, ATP2B4, MGRN1, UBE2D2, IFRD1, METTL14, CDK5RAP3, CIPC, PMEL, ZNF451, INTS7, DZIP3, CLTA, ATG3, DNAH7, WDR44, FAM229B, PSMG1, SH2B1, RNF123, CDKN2C, USP20, POP5, PTPN1, RPGRIP1L, SLC41A3, CELF1, PSMD2, EDRF1, CDC37L1, PIK3R3, RBL1, OFD1, DCAF13, SPIDR, CSDE1, MLH1, DGUOK, WASHC4, SND1, SRRT, SPG7, MDH1B, SMC1A, BARHL1, STATH, RACGAP1, LAMP1, NRBF2, HMGCS1, INKA2, NUP133, C2orf69, FAM162A, C16orf86, RPL27, TRAPPC2, PUM2, WDR12, CGNL1, TGOLN2, SRP9, CNOT4, TEX9, PIK3R2, GOSR2, NFASC, AVPI1, SIN3A, DPP4, PCMTD1, EMD, SRSF11, TAX1BP1, POP7, MFSD8, SIRT5, CCNT1, FBXO46, BBS5, OSTM1, KLC1, SAMD8, P4HTM, ACTB, ECSIT, RPS7, EFHC1, TARDBP, SUCLG1, PMF1-BGLAP, ZNF783, TTI2, METTL16, BDH1, ATP5F1C, PSPH, ZNF136, CIAO2A, NFATC1, OSBPL3, ESYT1, ATP2B2, MAMSTR, SRCAP, SLC10A7, EDEM1, BORA, PIGW, UPF3A, NME9, THBS3, RAD9B, TMCO1, EIF4A2, ANKZF1, FDPS, SRSF4, COPS3, TRAPPC1, PBLD, RPL28, HBQ1, CELSR3, COX7B, TRA2B, ANKRD13C, MAP4, CCT8, CETN3, GSTO2, SPC25, GDI2, HSPE1, SYNCRIP, IFT122, SYT3, TM4SF19, KRI1, PPCDC, LCP1, WDR73, NAGA, CNPY2, NUMA1, DHPS, SEC22C, RPS23, HELQ, PRB2, ETV6, SIPA1L2, PARPBP, PLCB1, ASPH, WDR19, ENHO, SRI, CCNH, GPR68, RPS11, ABHD2, IDI1, ATXN7L1, ZZZ3, PTK7, DHX15, UHRF2, REXO2, PXDN, RSRC1, DUSP28, PDS5A, CHIT1, CYB5R4, KDM7A, SF1, GPAT4, GALNT6, MRPS23, PBXIP1, LRRC1, HNRNPA2B1, ZNF169, ASB16, ZNF19, CCDC47, EPB41L4B, AP5M1, HBB, MGME1, GATAD2A, C1QTNF6, ZNF345, RBM15, U2AF2, AIRIM, ESRRB, DTWD1, DEFB136, BLOC1S5, KLF13, LDHA, CEP250, ADISSP, MXD4, B3GNT5, S100A4, MRPS25, TBL2, FAM76B, MDH2, XKR7, PAPSS1, SLC4A3, FSIP1, DESI2, CDK6, MTFR1L, GIPC2, SLC7A5, AP3M1, CACNB4, MSMO1, FAM228B, CRYBG3, CAND1, TSTD2, TBC1D5, GJA10, NANP, TIPE2, SRP19, RPL26, FBLN7, FAM24A, UBE2E2, FBXL22, VMP1, OTUD4, NUDC, PDE8B, RASGRF2, ANXA13, CARF, C6orf89, MINK1, PRH1, RUNX1, DOHH, PHF8, MXD3, PKN2, SLC35A5, SEC62, SLC25A26, AHSA1, TMEM14A, PCNX4, KANSL1, SPTY2D1, RFC5, DIS3, RRP9, ARF3, PRMT5, NUP214, NMD3, C10orf88, PIK3C2A, VDAC3, NRL, KPNA3, MTA2, ABCC10, DYNC2I1, UFC1, KIN, TPR, BCL7C, ANTKMT, COQ9, SLC39A7, VRK3, ZNF143, INTS9, TUBGCP5, GRAMD4, AQP6, HOMER2, STK38L, CACNG3, MRPL34, SAXO1, NACA, TTLL5, INO80, CLK2, CANX, NDUFV1, DGLUCY, PNN, SPOCK1, TRIM37, VSIG10, PPP1R10, FLVCR2, DRG1, CCDC32, XKR6, CRBN, CNOT1, ZNF850, LMNB2, MAP2K2, PPIL3, CHMP3, GTF2E2, RPL15, DNAJC21, EPS8L2, FHOD3, TUBE1, UQCRH, LIMK2, RRP15, NPHP4, FADD, TAF7, COPS4, SNRNP70, RPS28, TCF3, STXBP1, SUV39H1, PPA2, ZNHIT6, TMX3, NCOA4, TPGS1, SPAG16, ARPC4, ERICH6, GSTCD, AMPD3, SVIP, FGFR1OP2, TP53BP2, MAGOHB, SLC15A4, MYO9A, CHURC1-FNTB, EHBP1, TENT5C, RPS15A, CIP2A, DNAI1, SNX1, CHURC1, SNRPB2, WDPCP, RSL24D1, VPS13A, SMG5, LIN52, PITPNM2, SLC25A51, CDC20, TAS2R14, UBAP2, ATF7, DNAJB11, SLC16A1, STYXL1, SIKE1, CCDC102B, SREK1, CFAP61, MRE11, PRRC2A, SEC22A, USP15, WRAP53, PNKP, EPM2AIP1, NCAPG2, TRIM24, FBXL5, BZW1, FAF1, PIBF1, PLCD1, WDFY4, CMTM4, SPATA33, CACYBP, COLGALT2, ACTR10, ITFG2, RINL, RUBCN, TRIT1, RUSC1, SMC4, TIMCC, IFT80, RNFT2, DEAF1, PGAM1, HTT, TFRC, DDX20, ERI3, TGS1, TMEM230, XKR8, CMIP, PLEKHA1, MRPS18C, KLHL22, LYRM7, TXNL1, GRK4, ZNF695, PROB1, ING1, FBXO34, NDUFA7, NUDT2, ABCC6, PPP3R1, GSK3A, TADA1, PPP1R12A, OVOL2, FBXW12, TTC14, HUWE1, DPH5, MRPS14, TNFRSF1B, DNAJB14, HADH, CEP97, FAT1, SMARCAD1, CD2AP, DNAJC27, CCDC88A, HINT1, NOTCH3, MBD5, NKX1-1, ARID2, TSPYL1, GNPTAB, MCF2L2, AGFG2, SYK, E4F1, DCTN1, KLHL24, C11orf58, RBPJ, LARP1B, SMC5, VPS51, TMEM33, CUTC, OGDHL, YY1, QRICH1, SEC31A, PPARGC1B, TASOR2, NPTN, AKAP1, FBXW7, BICDL1, ZFP91, DNMBP, ASNSD1, ACOXL, MOB1A, PTRH2, HYKK, SLC35B4, LRIG2, PURA, ETF1, TCTN2, TXNL4B, NFYC, NAPG, GBA1, GRB2, SOD2, TAFA2, NBPF1, SMPD3, CCNC, WRAP73, PSTK, AMBRA1, SPAG5, KHSRP, MBD1, SUPT5H, ACBD4, LRCH1, EIF3D, BANP, TMPO, TDP2, ACAT2, PRKAG2, ENO1, RNF19B, NCBP1, KLF12, RAB5C, RARS2, TCEA3, CEMIP, VAC14, HERC1, FAM135A, PAFAH1B2, MICOS10-NBL1, PDE3B, COL13A1, TTC32, CLIC1, ZBED11, SPG21, EML6, USP33, NAA38, ELF2, SNRPC, TP53RK, PIPOX, CORO7, ARHGAP9, RPL26L1, YIPF3, SH3PXD2B, PPP2CA, HNRNPC, TRAPPC9, TMPRSS15, DDHD2, DCAF1, PNPLA2, WDR27, NOP14, SBF1, LSAMP, KIAA1191, PODXL, KBTBD6, FAF2, WDR6, GZF1, TOX, ACACA, UBE2N, RPL17, CD99, ASPDH, RPL17-C18orf32, ZNF644, GPATCH3, MBD4, EIF4A3, GGH, ENO3, FAM219A, CUTA, DCAF6, FBXL12, SUV39H2, TRIM26, PEBP1, DSE, APTX, COPS2, PSD, EIF2S1, SF3B6, YIPF5, SPAG1, IDH3G, TTLL9, SHISA5, DNAJA3, ITSN1, CYB5D2, DYNLRB1, SRA1, HSPA9, IKBIP, SAP30, ORC3, ZBTB1, NPAS4, SUGP1, DCTN2, FAR1, CHMP1A, CD2, MRNIP, NEK7, SLU7, CCDC77, ZZEF1, MPC1, SEPTIN9, MRPL57, NSUN3, IREB2, CD46, NR6A1, RABIF, KPNA2, EPB41L4A, TMEM79, STARD7, RPL10A, LUC7L2, RAMAC, KIFC1, LIN37, ERCC4, YWHAZ, C6orf120, MAN2C1, RALBP1, TBCCD1, ATP5PB, RAD51, GABRG3, PSMD5, C18orf21, COQ2, SMNDC1, CENPC, NEDD9, OSBPL11, SNRK, TCOF1, ABL1, ZBTB25, USP54, ZDHHC5, RAB33B, GRHPR, FGFBP3, NUP37, CD47, HIBCH, PPM1A, CYP20A1, ETFA, ATG9A, TXNDC16, NAA35, MAU2, NKIRAS1, DLL4, ZNF513, ANKRD13B, USP22, RELT, SRPK2, FER, JOSD2, STRIP1, TM2D2, BCL2L11, LRRC28, EXOSC10, RPL27A, ZRANB3, DNAJB4, SESN3, HNRNPD, NSRP1, DNAJA1, SEPTIN7, GFI1, PAIP1, ACTMAP, RPS2, ATAD2, GLCE, OLA1, PFKFB2, RRP12, GLTP, TADA3, CAP1, ZNFX1, ATPSCKMT, FUBP1, CIAPIN1, UQCC5, MCU, PRRC2B, SMG7, OR6K2, NOC3L, GP5, TMEM59, GMPPB, RETNLB, LHX2, PFN1, MBTPS1, ADAM11, AFG3L2, RAB5A, EFHB, NOL11, SNAPC3, SMARCA5, TMEM68, HSPD1, DLGAP4, TMEM131, RC3H2, RFC3, NOP58, ERCC6, NFX1, CIT, ABLIM1, HIVEP3, E2F2, USP6NL, ZNF318, CLDN19, SNX12, LIMS2, GALNT18, PDIA5, HSPA4, RANBP9, ADCY5, DIPK2A, AGBL3, ZNF77, TSPYL5, POLR2E, DDX46, IQSEC1, GLRA1, HMMR, ZNF444, AURKAIP1, GLB1, TOPORS, FZD6, KMT2A, PAN2, POU4F1, NPM1, TMTC3, SKA3, FHL2, FAM168A, RSF1, SLC25A11, WASL, MAGI3, LRTOMT, FNTB, MAD1L1, STAG1, STIM2, DDX19A, BRSK2, MTIF3, AHCY, SLC6A6, RBBP8, PHF5A, AGA, CDT1, CRYZL1, POLR1D, ASAP1, CNTROB, RPS15, EIF4G3, MKKS, P2RY8, ASMTL, IGF2BP1, ASCC2, FHIP1B, AMOTL1, NUCLEOLIN, WBP1L, RCC1, CTPS1, HIF1AN, RPS6, ARF4, OSBPL9, PPARA, CEP135, CCM2, MAK16, LRRC41, IKZF5, PHC3, DNA2, TFG, CCNA2, MAEA, TMEM209, MYSM1, PDCD10, TXNDC9, EEPD1, CORO6, TAF3, SOBP, CUL2, PHAF1, TCTN1, SAR1A, PRDX1, EIF5B, CNTRL, LTV1, UTP3, CUBN, ITPKB, MOB3A, CIAO1, COG6, RAB30, PALS1, PGAP2, SCAMP5, ME3, MRPS7, NFE2L3, TSGA10, CCNB1, SUFU, RBM4B, DNAJC3, ATP13A4, CHMP4A, NKRF, ARL13B, C1orf74, GORASP2, HUS1, AHCYL2, RRAGA, CREB1, CYB5D1, SCN10A, NRTN, RNF146, FAM110B, CSPG5, SENP8, ATF4, SMIM10L1, MIS18A, AKAP11, STAT1, MANBA, CDC27, GALK2, EP400, MED1, PPM1G, ZBTB11, RGS10, SPRTN, CEP290, PTPN4, RPL12, CDH4, POLE, MCM4, TAB3, LSM8

Column: EMMM-15-e16554-s001.xlsx-RD_bcat_Li_RPMI-Symbol
Caption: protein that is increased in response to GSK3β inhibition by 25 mM LiCl (Fig **EV1**)  Dataset EV1  Click here for additional data file
Genes (433): ZBED11, PMF1, GLCE, GPATCH3, DZIP3, PPP4R3B, FZD6, NFIC, CIP2A, YY1, CYB5D1, RPL10A, POLR2B, CADM3, MICU2, WDR6, SLC39A7, CCT5, UIMC1, PPAN-P2RY11, UPF3A, AKAP1, DISP3, POP7, NCAPG2, HSPH1, DRG1, NCOA4, NPTN, CAND1, GPR19, EDRF1, TOPORS, AURKAIP1, MAU2, BCLAF1, PPM1G, LARP1B, RPL37, WDR77, CNP, YOD1, RTBDN, ZNF582, RIMS4, C6orf120, PRDX1, MAK16, NCAPG, ZNF302, ATM, MAP2K2, CCNT1, POLE, YIPF3, RPS6, STXBP4, ASXL1, MRPL57, SLU7, FGFR1OP2, RAB33B, CD2AP, FMC1-LUC7L2, AGBL3, DNAJB4, DNAJC27, ATN1, LUC7L2, SNX5, C1orf74, SLC30A4-AS1, FAM135A, RPL7A, THAP7, MRPS7, PUF60, ANKFY1, INTS9, RPS19, NKRF, UBE2D3, SRSF10, ABCC10, THAP2, MAGOHB, STKLD1, ZBTB2, NUP37, HSPE1, GRWD1, BTBD10, RPL17, RPS9, ATP2B2, COPB2, MAD1L1, CFAP70, HNRNPK, HTR5A, ZDHHC5, SAR1A, DCAF16, PDRG1, PRR4, H2BC11, RPL17-C18orf32, CAMTA1, RPS28, XKR7, EIF4A3, ECHS1, MFSD8, CNPY2, PMF1-BGLAP, TTC23, CENPT, KALRN, TRAPPC2, CYB5R4, IREB2, ZNF566, NUDT2, MPC2, MTFR1L, KIAA1191, THADA, LAMP1, NOP16, ABHD18, ZNF559-ZNF177, DCAF6, SMC1A, DRC4, EIF5, PTPN4, CDC5L, SMIM10L1, NIF3L1, GSTO2, MBTPS1, TMEM209, MICOS10, DHFR2, RCC1, RPS11, METTL16, RPS7, ZNF414, CIAPIN1, SKA3, DSE, WDR73, TTC32, TIMM22, KIN, DLGAP4, HSBP1, EFHC1, SRP19, AKAP11, NDUFA11, AP2S1, SHISAL1, UBR3, SLC25A26, PBLD, XPC, COX7B, EMD, TMEM107, ZNF48, ATP5F1C, SIL1, FUBP1, ZNF420, SLC25A4, IKZF5, CYB561D1, ZNF850, ZMYM3, LASP1, MCM3AP, MED22, ERGIC2, MGME1, SMG7, TTI2, SUGP1, SRRT, ARPC4-TTLL3, NAA38, TBC1D5, TUBGCP5, TGOLN2, SCAMP5, PCMTD1, PEX14, WASHC4, ZNF346, SAP18, FSIP1, DCTN2, MOB1A, ASPDH, TTLL9, LSM14A, PRH1, DENR, OVOL2, TMEM79, IMP3, ATAD3A, CCT8, NEU4, CCNJ, NOP14, RNF167, NDUFA7, MDH2, GRB2, C11orf65, IFT80, RFLNA, COQ9, XKR6, USP54, P4HTM, GALNT6, STYXL1, CEP350, SMARCA5, SUPT16H, GMPPA, ARL10, SMC1B, POLR1C, SEC62, MAP10, SHPRH, ZNF76, DDHD2, SYT7, EIF4A2, TMCO1, FASTKD2, STK38L, PTRH2, TMEM41B, HDAC6, CSDE1, TAS2R14, JOSD2, TAFA1, ZNF345, TAOK1, BARX1, NSUN3, PFKFB2, SENP7, HAUS3, NFYC, DDX46, MRPS14, NPAS4, CDK12, ZZZ3, CELSR3, ZNF790, ERCC6L2, RPL26, AGA, CACNA1A, ATF4, VDAC3, TIPIN, MICOS10-NBL1, HIGD2A, NANP, HNRNPH3, HSPA4, ZNF559, NRTN, MED1, COX11, PPP1R12A, NOCT, SRCAP, TSPYL1, RMI1, CELF4, MATR3, HELQ, PPCDC, RXRB, BCAS3, CHST7, SLC15A4, QRICH1, PTPN1, CACYBP, SMIM17, ARF3, SMC4, OFD1, PARPBP, SAMD8, PPP1R10, DBR1, NOL9, HUWE1, SMG5, LRRC28, LAMC3, DFFA, INTS13, SIRT5, LRSAM1, PNPLA6, NAA35, ZFC3H1, RNPC3, NOA1, ADAT1, TMEM245, DGUOK, ANAPC4, WRAP53, CDC20, RFC5, MRPS18C, LTV1, CHAF1A, TADA3, MAPK14, CUL5, RIBC2, BANP, FAM24A, VRK3, MYB, C6orf89, NKTR, CREBZF, PSMD5, HERC1, SMARCAL1, SPRTN, C14orf39, NRBF2, P2RY11, KMT2A, PHB1, VMP1, SMDT1, SLC25A11, HSPD1, FBXL5, SCN10A, NOL11, SHANK2, HBB, WDR27, ZNF136, RBPJ, THAP1, RBM15, HMBOX1, LHX2, ATF7, NAT10, PAN2, HOOK2, SCFD1, NUDC, RFC3, PIK3R2, UBP1, RPL12, SF1, TRIM37, GGA3, RC3H2, INKA2, LIN7C, SSR1, GOLGA8B, IFT46, PURA, CD55, SPDL1, ATF2, RBM39, UHRF2, C5orf24, DARS1, MMS22L, TMEM18, NFE2L3, ATPSCKMT, POLR2E, FAM76A, CCDC77, CCNC, SAXO1, RRAGA, RSPH1, SEC22C, ETF1, FARP1, SUPT5H, EEF1G, RPL27A, INO80, DDX20, SPAG16, SFXN3, ASH2L, ANKRD13C, PNN, ZFP91, COASY, LSM3, FLCN, STRIP1, KPNA2, ZNF219, ARPC4, AHCTF1, IFT74, ATP5PB, GRK4, MDH1B
